Paper: PMC4589897
Gene lists read by software from the paper's tables and supplementary files (Rummagene). Names were converted to human gene symbols, whatever the organism studied; row order is not kept.

Column: NIHMS64332-supplement-Supptab5.xlsx-Sheet3-Unnamed_1
Caption: and miRE-EcoOligo-rev and cloned into pRRL lentiviral vector. Used RNAi sequences are listed in **Supplementary Table S5b**
Genes (24): CXCL8, MMP10, ZEB1, CD68, TIMP1, CCL2, MAP2K6, INHBA, GAPDH, CDKN1A, SNAI1, MMP1, PTPRC, CXCL16, VEGFC, IL6, MMP3, EEF2, CCL27, CCL20, CXCL1, ZFP36L1, RPS14, RPS20

Column: NIHMS64332-supplement-Supptab7.xlsx-Fig1e_f_h-Unnamed_1
Caption: number of mice in h and independent experiments in c-f. For raw data, see **Supplementary Table 7**
Genes (6): CXCL8, IL6, INHBA, CCL20, VEGFC, IL1B
